Paper: PMC10787624
Gene lists read by software from the paper's tables and supplementary files (Rummagene). Names were converted to human gene symbols, whatever the organism studied; row order is not kept.

Column: bb-2023-9282.nxml-Table_4-Gene; bb-2023-9282.nxml-Table_5-Gene
Genes (6): DMXL2 HFE ILDR1 LENG8 LFNG NPHS1
